Paper: PMC6091058
Gene lists read by software from the paper's tables and supplementary files (Rummagene). Names were converted to human gene symbols, whatever the organism studied; row order is not kept.

Column: 12943_2018_863_MOESM12_ESM.xlsx-Predictions-Gene
Caption: 8 sncRNAs that were under-represented and 42 sncRNAs over-represented in CAF-EXO samples (Additional file **12**)  Excel document with two documents summarizing the results for the significant sncRNAs in the differential expression analysis between NF-EXO and CA-FEXO samples and target predictions for those significant in CAF-EXO samples (positive logFCs). (XLSX 292 kb)
Genes (90): EIF4G1 MAX CSF1R NAMPT ECRG4 TPD52 NFXL1 CD82 SHMT1 SMAD2 SLC12A5 CSF3 ECD IL4R MSH2 CUX1 AKT1 HYDIN FBXW7 SRC MAP1LC3B ECT2 SYNJ2 POLD1 ADGRG1 TCF7L2 MDM2 PTK7 POLG CYP19A1 DAB2 ERBB2 HNRNPH1 PIWIL4 NEMF AXIN2 ATR EPCAM CSF1 HMMR LRRC3B CABLES1 CTTN FGFR4 TBL1XR1 BIN2 DPH1 GLOD4 ACHE NFE2L2 FH STARD10 HIP1 MSH6 LRRC34 BCAR3 MUTYH WNK2 ESR1 CHRNA3 XRCC3 RAD54L RASSF1 PALLD VMP1 PTPRK TSEN2 TPO VGLL3 GFAP EPDR1 RHBDF2 MAP2K4 RAD51D KLF6 ATM HRAS PALB2 BRCA1 LGMN QKI NCOA3 BAX EP300 RNF43 ST13 MAGI2 RSPO2 SLC39A10 TSG101

Column: 12943_2018_863_MOESM10_ESM.xls-Predictions-Gene
Caption: were lncRNAs (LINC00326 and WEE2-AS1), which were over represented in CAF-EXO samples (Additional file **10**)  Excel document with two documents summarizing the results for the significant lncRNAs in the differential expression analysis between NF-EXO and CAF-EXO samples and target predictions for those significant in CAF-EXO samples (positive logFCs). (XLS 40 kb)
Genes (20): MAP3K8 BHLHE40 LTO1 MAP2K4 SLC12A5 PPP2R1B TCF7L2 EPCAM TPD52 CREBBP DAB2 NEMF ILK VOPP1 POLG GLOD4 HNRNPH1 GRIN2A FASN PMS2
